Gene lists read by software from the paper's tables and supplementary files (Rummagene). Names were converted to human gene symbols, whatever the organism studied; row order is not kept.

Genes (48): C2orf69, C3, C3orf62, C3orf70, C4B, C4BPA, C4orf54, C5, C5AR2, C5orf15, C5orf24, C5orf63, C6orf52, C6orf62, C8G, C8orf34, C8orf76, C9, C9orf78, CA8, CA9, CAAP1, CABIN1, CABP1, CABP4, CACFD1, CACNA1A, CACNA1B, CACNA1C, CACNA1D, CACNA1E, CACNA1F, CACNA1G, CACNA1I, CACNA1S, CACNB2, CACNB3, CACNB4, CACNG8, CACTIN, CACUL1, CADPS, CALB1, CALCR, CATSPERT, CFAP96, CHLSN, FAM194C
Column: spectrum.00100-25-s0002.pdf-36-C2CD2L

Genes (44): GRIPAP1, GRK2, GRK4, GRK6, GRK7, GRM6, GRM7, GRN, GRPEL1, GSAP, GSDMB, GSDMC, GSDMD, GSG1L, GSN, GSS, GSTA4, GSTZ1, GTF2A1, GTF2A2, GTF2I, GTF2IRD2, GTF2IRD2B, GTF3C1, GTF3C5, GTF3C6, GTPBP2, GTPBP6, GTPBP8, GUCA1B, GUCA2B, GULP1, GVQW3, H1-0, H1-3, H1-5, H2AC6, H2BC10, H2BC15, H2BC6, H2BC9, H3-3A, H4C15, H4C4
Column: spectrum.00100-25-s0002.pdf-36-GRIP1

Genes (46): PDXK, PDZD11, PDZD4, PDZD7, PDZK1, PDZRN4, PEBP1, PEMT, PEPD, PES1, PEX11B, PEX11G, PEX13, PEX14, PEX16, PEX3, PEX5L, PFDN5, PFDN6, PFKFB1, PFKFB2, PFKL, PFKP, PFN1, PGAM1, PGAM5, PGAP2, PGAP3, PGAP6, PGBD2, PGC, PGGHG, PGGT1B, PGK1, PGLYRP2, PGM1, PHACTR2, PHACTR3, PHB1, PHC1, PHC3, PHEX, PHF1, PHF10, PHF19, PHF21B
Column: spectrum.00100-25-s0002.pdf-36-PDSS2

Genes (49): SLC9D1, THOC3, THOC5, THOC7, THPO, THRSP, THSD7B, THUMPD1, TIA1, TICRR, TIE1, TIGD1, TIGD7, TIMM13, TIMM17A, TIMM17B, TIMM22, TIMM23, TIMM29, TIMM44, TIMM50, TIMP2, TIPARP, TIRAP, TJAP1, TJP3, TKT, TLCD4, TLK1, TLL1, TLN2, TLNRD1, TLR10, TLR2, TLR5, TM2D3, TM4SF18, TM9SF1, TM9SF2, TM9SF3, TMBIM1, TMBIM6, TMC1, TMC2, TMC5, TMC6, TMC7, TMC8, TMED10
Column: spectrum.00100-25-s0002.pdf-36-THOC2

Genes (48): CALHM6, CALM1, CALM3, CALML3, CALML6, CALN1, CALR, CAMK1D, CAMK1G, CAMK2B, CAMK2D, CAMLG, CAMSAP2, CAMSAP3, CANX, CAPN12, CAPN13, CAPN14, CAPN6, CAPN8, CAPRIN2, CAPS, CAPZA2, CAPZA3, CAPZB, CARD10, CARD19, CARD8, CARD9, CARNMT1, CASD1, CASP5, CASP7, CASP8AP2, CASP9, CASZ1, CAT, CATSPERG, CAVIN4, CBFA2T2, CBFB, CBLL1, CBX3, CBX5, CC2D1A, CC2D2B, CCAR2, CCDC106
Column: spectrum.00100-25-s0002.pdf-37-CALCRL

Genes (49): HABP2, HACD2, HACD3, HACL1, HADH, HADHA, HAGHL, HAL, HAPLN4, HARS1, HAS2, HAUS4, HAUS7, HBB, HBD, HBP1, HBS1L, HCFC1, HCFC2, HCN1, HCRTR1, HDAC10, HDAC5, HDC, HDGF, HDGFL2, HEATR1, HEBP2, HECTD1, HECW1, HECW2, HELQ, HEMK1, HEPHL1, HERC3, HEXB, HEXD, HEXIM1, HFM1, HGF, HGFAC, HGS, HHEX, HHIP, HIGD2A, HINT2, HINT3, HIP1R, HIPK2
Column: spectrum.00100-25-s0002.pdf-37-HAAO

Genes (48): PHF5A, PHF7, PHGDH, PHIP, PHKA1, PHKG1, PHLDB1, PHOSPHO1, PHPT1, PHRF1, PHTF1, PHYKPL, PI4K2B, PI4KA, PIAS3, PIDD1, PIEZO1, PIF1, PIGBOS1, PIGK, PIGL, PIGO, PIGP, PIGQ, PIGR, PIGT, PIK3AP1, PIK3C2A, PIK3CA, PIK3CB, PIK3R2, PIK3R5, PIK3R6, PIM3, PINK1, PINX1, PIP4K2C, PIP4P1, PIP5K1A, PIP5K1B, PIPOX, PIR, PITPNM1, PJA2, PJVK, PKD1, PKD1L1, PKHD1L1
Column: spectrum.00100-25-s0002.pdf-37-PHF21B

Genes (48): CATSPERQ, FAABTP, SLC38A12, TMEM100, TMEM102, TMEM106B, TMEM109, TMEM120B, TMEM121B, TMEM123, TMEM125, TMEM127, TMEM131, TMEM132B, TMEM132C, TMEM132D, TMEM14B, TMEM14C, TMEM154, TMEM156, TMEM158, TMEM160, TMEM161A, TMEM164, TMEM165, TMEM170B, TMEM175, TMEM176A, TMEM178A, TMEM178B, TMEM179B, TMEM181, TMEM184A, TMEM184C, TMEM200A, TMEM201, TMEM203, TMEM209, TMEM220, TMEM230, TMEM232, TMEM234, TMEM245, TMEM255B, TMEM256, TMEM259, TMEM263, TMEM265
Column: spectrum.00100-25-s0002.pdf-37-TMED7

Genes (45): CCDC112, CCDC117, CCDC124, CCDC136, CCDC14, CCDC144A, CCDC148, CCDC150, CCDC159, CCDC17, CCDC170, CCDC171, CCDC178, CCDC187, CCDC188, CCDC198, CCDC22, CCDC24, CCDC28B, CCDC3, CCDC30, CCDC47, CCDC59, CCDC6, CCDC61, CCDC68, CCDC69, CCDC7, CCDC71, CCDC82, CCDC87, CCDC88A, CCDC88C, CCDC90B, CCDC92, CCER2, CCHCR1, CCL2, CCL20, CCL24, CCM2, CCN6, CFAP184, LRTM3, VMA22
Column: spectrum.00100-25-s0002.pdf-38-CCDC107

Genes (44): HIPK3, HK1, HK3, HLA-A, HLA-DPA1, HLA-DPB1, HLA-DQA2, HLA-DRA, HLA-E, HLTF, HMG20B, HMGA2, HMGN1, HMGN2, HMGN3, HMGN4, HMGN5, HMGXB3, HNMT, HNRNPA0, HNRNPA1, HNRNPA1L2, HNRNPAB, HNRNPD, HNRNPDL, HNRNPH3, HNRNPLL, HNRNPUL1, HOXA13, HOXA3, HOXB7, HPGD, HPS3, HPS6, HR, HRH4, HS3ST1, HS6ST2, HSBP1, HSD11B1L, HSD17B11, HSD17B8, HSD3B2, HSD3B7
Column: spectrum.00100-25-s0002.pdf-38-HIPK2

Genes (48): PKN3, PKP2, PLA2G6, PLA2G7, PLAC8, PLAC8L1, PLBD2, PLCB2, PLCB3, PLCD1, PLCE1, PLCG1, PLCH1, PLCL1, PLCZ1, PLD3, PLD5, PLEC, PLEK, PLEKHA1, PLEKHA3, PLEKHA4, PLEKHA7, PLEKHD1, PLEKHF2, PLEKHG1, PLEKHG4B, PLEKHG5, PLEKHH1, PLEKHJ1, PLEKHM3, PLEKHS1, PLG, PLGRKT, PLIN3, PLIN4, PLIN5, PLK1, PLK3, PLOD2, PLPP5, PLPP7, PLPPR2, PLPPR4, PLS3, PLSCR1, PLSCR2, PLSCR4
Column: spectrum.00100-25-s0002.pdf-38-PKLR

Genes (47): CDC50B, TIPE1, TMEM35B, TMEM38A, TMEM47, TMEM50A, TMEM53, TMEM54, TMEM60, TMEM65, TMEM67, TMEM71, TMEM74B, TMEM82, TMEM91, TMOD3, TMPRSS2, TMPRSS9, TMSB4X, TMSB4Y, TMTC3, TMUB1, TMX1, TMX3, TMX4, TNFAIP3, TNFRSF10B, TNFRSF12A, TNFRSF14, TNFRSF17, TNFRSF21, TNK1, TNKS2, TNNI2, TNNT2, TNR, TNRC6A, TNS1, TOB1, TOGARAM2, TOLLIP, TOM1, TOM1L1, TOM1L2, TOMM20, TOMM22, TOMM40
Column: spectrum.00100-25-s0002.pdf-38-TMEM266

Genes (42): CCNE2, CCNG2, CCNI2, CCNK, CCNL1, CCNL2, CCNQ, CCPG1, CCR1, CCR10, CCS, CCSAP, CCSER1, CCSER2, CCT3, CCT4, CCT7, CCZ1B, CD163, CD164, CD180, CD1B, CD209, CD2AP, CD320, CD36, CD37, CD3E, CD47, CD53, CD5L, CD68, CD81, CD82, CDC123, CDC16, CDC34, CDC37L1, CDC40, CDC42BPB, CDC42EP1, CDC42EP4
Column: spectrum.00100-25-s0002.pdf-39-CCNC

Genes (48): HSF1, HSF5, HSH2D, HSPA2, HSPB6, HSPBAP1, HSPD1, HSPG2, HTATIP2, HTR2A, HTR7, HTT, HUWE1, HYOU1, IARS2, ICA1L, ICMT, ID2, ID3, ID4, IDH2, IDH3A, IDH3B, IDO2, IDS, IDUA, IER3IP1, IER5L, IFI30, IFI44, IFI44L, IFI6, IFIT5, IFITM10, IFNAR1, IFRD1, IFT27, IFT43, IFT74, IFT81, IFT88, IGDCC4, IGF2, IGFALS, IGFBP2, IGFBP3, IGFBP7, IGFL2
Column: spectrum.00100-25-s0002.pdf-39-HSDL2

Genes (42): PLXDC1, PLXNA1, PLXNB2, PLXNB3, PLXND1, PMFBP1, PMPCA, PMS1, PNISR, PNMA2, PNMA3, PNMA6A, PNMT, PNN, PNO1, PNPLA2, PNPLA3, PNPLA4, PNPO, POC1B, PODNL1, POFUT2, POGLUT2, POLB, POLD1, POLDIP2, POLG, POLG2, POLK, POLL, POLN, POLR1A, POLR1D, POLR2E, POLR2H, POLR2K, POLR2M, POLR3G, POLR3GL, POM121, POMK, POMP
Column: spectrum.00100-25-s0002.pdf-39-PLSCR4

Genes (42): TOMM7, TOMM70, TONSL, TOP1MT, TOP3B, TOR1A, TOX, TP53AIP1, TP53I13, TP53TG5, TP63, TP73, TPBG, TPD52, TPI1, TPM1, TPM3, TPP1, TPPP2, TPPP3, TPRA1, TPRKB, TPSD1, TPTE2, TRA2A, TRAF1, TRAF3IP2, TRAF4, TRAF5, TRAK1, TRAM1, TRAP1, TRAPPC12, TRAPPC3, TRAT1, TRDMT1, TRDN, TRIB1, TRIM14, TRIM15, TRIM16, TRIM21
Column: spectrum.00100-25-s0002.pdf-39-TOMM40L

Genes (43): CDC45, CDC6, CDC7, CDC73, CDCA3, CDCA7, CDH16, CDH23, CDH26, CDH3, CDH5, CDH7, CDH8, CDHR5, CDIN1, CDK10, CDK11A, CDK11B, CDK17, CDK2AP1, CDK5RAP1, CDK5RAP3, CDKL2, CDKL3, CDKL4, CDKN1A, CDKN1B, CDR2L, CEACAM1, CEACAM19, CEACAM20, CEACAM21, CEBPA, CELF2, CELF4, CELSR3, CEMIP, CENATAC, CENPE, CENPK, CENPP, CENPT, CENPV
Column: spectrum.00100-25-s0002.pdf-40-CDC42SE2

Genes (44): IGFLR1, IGFN1, IGHMBP2, IGSF5, IGSF9B, IKBKB, IKBKG, IKZF1, IKZF5, IL11RA, IL13RA2, IL15RA, IL17REL, IL18RAP, IL1R1, IL1RN, IL36R, IL3RA, IL5RA, IL6ST, ILKAP, ILRUN, IMMP2L, IMPA1, IMPG2, INAVA, INF2, ING1, ING5, INHBC, INHBE, INKA2, INO80, INO80E, INPP1, INPP5B, INPP5D, INPP5E, INPP5J, INSC, INSIG2, INSYN2A, INTS1, INTS11
Column: spectrum.00100-25-s0002.pdf-40-IGFL2

Genes (44): POMT1, POMT2, POMZP3, POP4, POPDC2, POR, POT1, POU5F1, POU6F1, PPA2, PPARGC1B, PPFIA1, PPFIA3, PPFIBP1, PPIB, PPIH, PPIL6, PPIP5K1, PPM1F, PPM1H, PPOX, PPP1CA, PPP1CB, PPP1R10, PPP1R12A, PPP1R13B, PPP1R15A, PPP1R18, PPP1R1C, PPP1R2, PPP1R21, PPP1R27, PPP1R35, PPP1R37, PPP1R3E, PPP1R3G, PPP1R9B, PPP2R1B, PPP2R2B, PPP2R2C, PPP2R2D, PPP2R5A, PPP3CA, PPP4C
Column: spectrum.00100-25-s0002.pdf-40-POMT1

Genes (47): TRIM28, TRIM41, TRIM45, TRIM52, TRIM56, TRIM59, TRIM67, TRIM73, TRIM74, TRIP10, TRIQK, TRIT1, TRMO, TRMT1, TRMT10A, TRMT10C, TRMT11, TRMT13, TRMT1L, TRMT44, TRMT61A, TRMU, TRNT1, TRO, TRPA1, TRPC4, TRPC6, TRPM1, TRPM2, TRPM3, TRPT1, TRPV1, TRPV6, TRRAP, TRUB1, TSC2, TSC22D2, TSC22D3, TSG101, TSHR, TSHZ1, TSLP, TSNARE1, TSPAN11, TSPAN12, TSPAN15, TSPAN7
Column: spectrum.00100-25-s0002.pdf-40-TRIM23

Genes (46): CENPX, CEP104, CEP128, CEP162, CEP164, CEP170B, CEP250, CEP295, CEP295NL, CEP78, CEP95, CERS2, CERS4, CERS6, CERT1, CES1, CES2, CES4A, CETN2, CETN3, CETP, CFAP157, CFAP251, CFAP298, CFAP299, CFAP410, CFAP43, CFAP44, CFAP46, CFAP52, CFAP53, CFAP54, CFAP57, CFAP61, CFAP65, CFAP69, CFAP99, CFB, CFI, CFL1, CFP, CGAS, CH25H, CHAF1A, CHAF1B, CHAMP1
Column: spectrum.00100-25-s0002.pdf-41-CENPW

Genes (51): INTS5, INTS6, INTS6L, IP6K2, IPMK, IPO11, IPO8, IQCE, IQCM, IQCN, IQGAP1, IQGAP2, IQGAP3, IQUB, IRAK4, IRF2BP2, IRF3, IRF5, IRF7, IRGQ, IRS1, ISCA1, ISCU, ISG20, ISOC1, ISOC2, ISYNA1, ITFG1, ITFG2, ITGA10, ITGA11, ITGA4, ITGA5, ITGAD, ITGAE, ITGAV, ITGAX, ITGB1, ITGB7, ITIH2, ITIH4, ITM2A, ITM2B, ITM2C, ITPA, ITPKB, ITPKC, ITPR2, ITPRID1, ITPRID2, ITSN2
Column: spectrum.00100-25-s0002.pdf-41-INTS15

Genes (47): PPP4R4, PPP6C, PPP6R1, PPRC1, PPT1, PPWD1, PRAG1, PRAMEF33, PRCP, PRDM11, PRDM15, PRDM6, PRDX1, PRDX2, PRDX3, PREB, PRELID1, PREX1, PRH2, PRICKLE4, PRIM1, PRKAA1, PRKACA, PRKACB, PRKAR1A, PRKAR1B, PRKAR2B, PRKCZ, PRKD2, PRKD3, PRKRA, PRLR, PRMT7, PROC, PRODH2, PROS1, PROX1, PROZ, PRP4K, PRPF3, PRPF31, PRPF38B, PRPF39, PRPF6, PRR13, PRR14, PRR14L
Column: spectrum.00100-25-s0002.pdf-41-PPP4R3A

Genes (48): IFT70A, TSPOAP1, TSPYL1, TSPYL2, TSPYL4, TSR1, TSR3, TSSC4, TSSK4, TTC1, TTC12, TTC13, TTC14, TTC21B, TTC23, TTC24, TTC31, TTC32, TTC33, TTC34, TTC36, TTC39A, TTC6, TTLL12, TTLL13, TTLL2, TTLL4, TTLL5, TTLL7, TTPA, TUBA1B, TUBA3D, TUBB, TUBG2, TUBGCP2, TUBGCP3, TVP23A, TVP23B, TVP23C, TWF1, TWF2, TWIST2, TWSG1, TXLNB, TXN, TXNL4A, TXNRD1, TXNRD2
Column: spectrum.00100-25-s0002.pdf-41-TSPAN9

Genes (45): CHCHD2, CHD1L, CHD4, CHD5, CHD9, CHIC2, CHKA, CHM, CHMP1A, CHMP2B, CHMP4B, CHMP5, CHMP6, CHPF2, CHRAC1, CHRD, CHRDL2, CHRNA10, CHRNA4, CHRNB4, CHST14, CHST4, CHST6, CHST7, CHTF18, CIAO2A, CIAO3, CIB1, CIBAR1, CIC, CIDEB, CILK1, CIRBP, CIRSR, CISD3, CIT, CITED2, CLASRP, CLCF1, CLCN1, CLCN3, CLCN7, CLDN15, CLDN16, CLDN20
Column: spectrum.00100-25-s0002.pdf-42-CHCHD1

Genes (43): IWS1, IYD, IZUMO4, JAG2, JAGN1, JAK2, JAKMIP3, JAM2, JAM3, JAML, JARID2, JKAMP, JOSD2, JPH2, JRK, JTB, JUN, JUNB, JUP, KANK2, KANK3, KANSL2, KAT2A, KAT8, KATNB1, KBTBD12, KCNA6, KCNAB2, KCND2, KCNE4, KCNG2, KCNH1, KCNH2, KCNH3, KCNH5, KCNH8, KCNIP3, KCNJ11, KCNJ13, KCNJ14, KCNJ3, KCNJ4, KCNJ6
Column: spectrum.00100-25-s0002.pdf-42-IVNS1ABP

Genes (46): PRR3, PRR33, PRR7, PRRC2C, PRRG1, PRRG4, PRRT3, PRSS22, PRSS50, PRSS51, PRSS8, PRTG, PSAP, PSD2, PSMA2, PSMC1, PSMC2, PSMD10, PSMD13, PSMD3, PSMD8, PSME1, PSME3IP1, PSMG2, PSPN, PTBP3, PTCH2, PTCHD4, PTDSS1, PTDSS2, PTEN, PTGDR, PTGER1, PTGES3, PTGFRN, PTGIS, PTK2, PTN, PTOV1, PTPN11, PTPN2, PTPN20, PTPN6, PTPRG, PTPRJ, PTPRQ
Column: spectrum.00100-25-s0002.pdf-42-PRR22

Genes (45): TYROBP, TYSND1, U2AF1L4, U2AF2, U2SURP, UACA, UBA1, UBA7, UBAC1, UBAP1L, UBAP2, UBAP2L, UBB, UBD, UBE2D1, UBE2D2, UBE2D3, UBE2E3, UBE2J2, UBE2L3, UBE2N, UBE2U, UBE2W, UBE3D, UBE4B, UBL3, UBL4A, UBL7, UBQLN3, UBQLNL, UBR1, UBR3, UBXN11, UBXN4, UBXN6, UBXN8, UCHL5, UCK1, UCN, UCP2, UCP3, UFL1, UFM1, UFSP2, UGCG
Column: spectrum.00100-25-s0002.pdf-42-TXNRD3

Genes (47): CLDN7, CLDND2, CLEC11A, CLEC16A, CLEC1B, CLEC2D, CLEC4A, CLEC4F, CLEC4G, CLIC2, CLIC4, CLK1, CLK2, CLK3, CLK4, CLMN, CLNK, CLPP, CLPTM1, CLTA, CLTB, CLTC, CLTRN, CLU, CLUH, CLVS1, CLVS2, CMBL, CMPK1, CMSS1, CMTM8, CNBD2, CNBP, CNGB1, CNIH2, CNN2, CNNM2, CNOT1, CNOT3, CNOT6L, CNP, CNPPD1, CNR1, CNR2, CNTN2, CNTN3, CNTN6
Column: spectrum.00100-25-s0002.pdf-43-CLDN3

Genes (47): BRD10, KCNMB1, KCNMB3, KCNQ2, KCNQ3, KCNT1, KCNU1, KCTD11, KCTD12, KCTD13, KCTD5, KDM3A, KDM4C, KDM5B, KDM5C, KDM5D, KDM6A, KDM6B, KDM7A, KDR, KDSR, KEL, KHDC4, KHDRBS2, KIAA0319, KIAA0319L, KIAA0825, KIAA1328, KIAA1586, KIF13A, KIF13B, KIF15, KIF16B, KIF18A, KIF18B, KIF1B, KIF23, KIF3A, KIF4B, KIF5A, KIF5C, KIF6, KISS1, KIZ, KLC1, KLF4, NHSL3
Column: spectrum.00100-25-s0002.pdf-43-KCNK5

Genes (46): PTPRR, PTPRZ1, PTRH1, PTTG1IP2, PUF60, PUM2, PURB, PUS1, PUSL1, PVR, PVRIG, PWWP2A, PWWP3A, PWWP3B, PXMP2, PXN, PYCR2, PYCR3, PYM1, QKI, QPRT, QRICH2, QTRT1, R3HCC1, R3HCC1L, RAB10, RAB14, RAB17, RAB18, RAB1B, RAB21, RAB22A, RAB23, RAB24, RAB26, RAB2A, RAB2B, RAB38, RAB3D, RAB40B, RAB40C, RAB4A, RAB5C, RAB6A, RAB6C, RAB7A
Column: spectrum.00100-25-s0002.pdf-43-PTPRQ

Genes (47): UGGT1, UGP2, UGT1A1, UGT1A3, UGT1A4, UGT1A6, UGT1A9, UGT2B10, UGT2B15, UGT3A1, UHMK1, UHRF2, ULK3, UMODL1, UNC13A, UNC13C, UNC45B, UNC5D, UNC93B1, UNK, UPF3A, UPF3B, UPP1, UQCR11, UQCRB, UQCRFS1, URB1, UROD, USF1, USF2, USP14, USP15, USP16, USP31, USP32, USP33, USP37, USP40, USP44, USP48, USP50, USP6, USP9X, USP9Y, UTP23, UTP25, UTS2B
Column: spectrum.00100-25-s0002.pdf-43-UGDH

Genes (48): CNTNAP3C, CNTNAP5, COA1, COA7, COASY, COG4, COG5, COG8, COL11A1, COL13A1, COL16A1, COL17A1, COL18A1, COL20A1, COL22A1, COL24A1, COL27A1, COL2A1, COL4A4, COL6A1, COL6A2, COL6A5, COL8A2, COL9A2, COL9A3, COLEC10, COLGALT2, COMMD1, COMMD10, COMMD3, COMMD8, COMTD1, COP1, COPB1, COPRS, COPZ1, COQ10A, COQ2, COQ4, COQ8B, CORIN, CORO1B, CORO2B, CORO7, COTL1, COX20, COX5A, COX6A1
Column: spectrum.00100-25-s0002.pdf-44-CNTN6

Genes (45): KLF5, KLF6, KLF7, KLF9, KLHDC1, KLHDC10, KLHDC7A, KLHL11, KLHL15, KLHL24, KLHL25, KLHL28, KLHL29, KLHL9, KLRD1, KNG1, KPNA3, KPNA4, KPNA5, KPNA6, KPTN, KRABD4, KRT10, KRT4, KRT7, KRT73, KRT8, KRT80, KRT81, KRTAP5-10, KRTCAP2, KRTCAP3, KSR1, KSR2, KY, L1CAM, L1TD1, L3HYPDH, LACTB, LACTB2, LAMB1, LAMB2, LAMB4, LAMC1, LAMP1
Column: spectrum.00100-25-s0002.pdf-44-KLF4

Genes (46): RAB8B, RABEP2, RABGAP1L, RABL2A, RABL2B, RABL6, RAD21, RAD51D, RAD52, RAD54B, RADIL, RAET1E, RAI1, RALBP1, RALGAPB, RALYL, RANBP3, RANBP3L, RANBP9, RANGAP1, RAP1A, RAP1B, RAP2A, RAP2B, RAPSN, RASA3, RASAL1, RASGRF1, RASGRF2, RASGRP1, RASGRP2, RASIP1, RASL10A, RASL11A, RASSF7, RB1, RB1CC1, RBAK, RBBP4, RBBP5, RBBP6, RBCK1, RBFOX1, RBFOX3, RBIS, RBM10
Column: spectrum.00100-25-s0002.pdf-44-RAB7A

Genes (45): UXT, VAC14, VAMP4, VAMP7, VANGL1, VARS1, VAT1, VAV2, VCP, VCPIP1, VCPKMT, VEGFA, VENTX, VEPH1, VEZT, VGLL3, VIP, VIT, VKORC1, VMA21, VMP1, VPS16, VPS29, VPS35, VPS36, VPS37D, VPS39, VPS45, VPS4B, VPS51, VPS53, VPS9D1, VRK1, VSIG1, VSIG4, VSTM2L, VSX1, VTI1B, VTN, VWA3A, VWA3B, VWA5B1, VWC2, VWDE, VXN
Column: spectrum.00100-25-s0002.pdf-44-UTY

Genes (49): CPA3, CPD, CPEB1, CPEB2, CPEB4, CPLANE2, CPN1, CPN2, CPNE3, CPNE7, CPO, CPPED1, CPS1, CPSF2, CPSF7, CPT2, CPTP, CR2, CRACDL, CRAT, CRB2, CRB3, CRBN, CREB3L2, CREBRF, CREBZF, CRELD2, CRHBP, CRIP2, CRIPT, CRLS1, CRMP1, CROCC2, CRTC1, CRTC2, CRX, CRYAB, CRYBB3, CRYGS, CRYL1, CSAD, CSDE1, CSE1L, CSF1R, CSMD1, CSMD2, CSMD3, CSNK1A1, CSNK1G2
Column: spectrum.00100-25-s0002.pdf-45-COX6A1

Genes (47): LAMTOR3, LAMTOR4, LANCL3, LAP3, LAPTM4A, LARGE1, LARP4, LARP7, LASP1, LAT, LBP, LCAT, LCLAT1, LCOR, LDB2, LDB3, LDHAL6A, LDHD, LDLR, LDLRAD3, LDLRAP1, LECT2, LEKR1, LEMD3, LFNG, LGALS3BP, LGI4, LGMN, LGR4, LHPP, LIFR, LILRA2, LILRA4, LILRA5, LILRA6, LILRB2, LILRB5, LIMCH1, LIMD1, LIME1, LIMS1, LIMS2, LIN54, LIN7B, LIN7C, LINGO2, LIPM
Column: spectrum.00100-25-s0002.pdf-45-LAMTOR1

Genes (49): RBM20, RBM24, RBM25, RBM26, RBM27, RBM28, RBM3, RBM38, RBM39, RBM41, RBM44, RBM5, RBM6, RBMS3, RBP4, RBP5, RBPJ, RBPMS, RCBTB1, RCC1L, RCCD1, RCHY1, RCL1, RCOR1, RCSD1, RDH10, RDH13, RDH5, REC8, RECQL, RECQL4, REELD1, REEP3, REEP5, REL, RELCH, RELN, RERE, REST, REV1, REX1BD, REXO4, RFC3, RFK, RFNG, RFX2, RFX8, RFXANK, RFXAP
Column: spectrum.00100-25-s0002.pdf-45-RBM19

Genes (43): WASHC1, WASHC4, WASL, WBP1L, WBP2NL, WDR11, WDR18, WDR19, WDR24, WDR44, WDR45, WDR46, WDR49, WDR5, WDR53, WDR59, WDR5B, WDR62, WDR64, WDR7, WDR73, WDR75, WDR86, WDR87, WDTC1, WFDC3, WIPF1, WNK1, WNK4, WNT7B, WRAP53, WSB1, WT1, WTAP, WWOX, WWTR1, XAB2, XAF1, XDH, XKR4, XKR6, XNDC1N, XPO5
Column: spectrum.00100-25-s0002.pdf-45-WAC

Genes (50): CSRNP1, CSRNP2, CSRP2, CTBP1, CTBP2, CTBS, CTCFL, CTDSP1, CTDSP2, CTDSPL2, CTHRC1, CTIF, CTLA4, CTNNA2, CTNNB1, CTNND1, CTNS, CTPS2, CTR9, CTRL, CTSA, CTSB, CTSD, CTSF, CTSH, CTSL, CTSS, CTSV, CTSZ, CTTN, CTTNBP2, CTU2, CUBN, CUEDC1, CUL3, CUTA, CUX1, CWC25, CWH43, CX3CL1, CXADR, CXCL10, CXCL12, CXCL16, CXCL2, CXCL5, CXCR4, CXCR5, CXXC1, CXorf65
Column: spectrum.00100-25-s0002.pdf-46-CSNK1G3

Genes (43): LIX1L, LLGL2, LMAN2, LMBR1, LMBR1L, LMBRD2, LMF1, LMF2, LMNA, LMNB2, LMNTD2, LMO3, LMTK2, LMTK3, LNPEP, LNPK, LONP1, LOXHD1, LPAR2, LPAR4, LPAR6, LPCAT2, LPCAT3, LPIN1, LPP, LPXN, LRCH4, LRFN4, LRFN5, LRIF1, LRP1, LRP2BP, LRP5, LRP8, LRPAP1, LRPPRC, LRRC23, LRRC3, LRRC36, LRRC37A3, LRRC37B, LRRC39, LRRC4
Column: spectrum.00100-25-s0002.pdf-46-LIPN

Genes (47): RGL3, RGMA, RGPD2, RGPD3, RGPD5, RGS1, RGS11, RGS12, RGS13, RGS17, RGS18, RGS19, RGS22, RGS5, RGS6, RHBDD1, RHBDD3, RHBDL1, RHD, RHEBL1, RHOA, RHOB, RHOC, RHOQ, RHOT1, RHOT2, RHOXF1, RIC3, RIDA, RIMKLA, RIMKLB, RIMOC1, RIMS1, RIMS2, RING1, RIPK4, RIPOR2, RIPOR3, RNASE4, RNASE6, RNASEH2B, RNASEL, RND2, RNF11, RNF122, RNF128, RNF13
Column: spectrum.00100-25-s0002.pdf-46-RGL2

Genes (47): XRCC3, XRCC6, XRN1, XXYLT1, YBX2, YES1, YIF1A, YIF1B, YIPF2, YKT6, YLPM1, YPEL5, YWHAE, YWHAG, YWHAZ, ZAN, ZBBX, ZBED6, ZBTB1, ZBTB11, ZBTB12, ZBTB44, ZBTB46, ZBTB48, ZBTB8B, ZC3H12A, ZC3H12B, ZC3H12D, ZC3H13, ZC3H18, ZC3HAV1, ZCCHC24, ZCCHC7, ZCWPW1, ZDBF2, ZDHHC1, ZDHHC12, ZDHHC15, ZDHHC18, ZDHHC21, ZDHHC23, ZDHHC7, ZDHHC8, ZEB2, ZER1, ZFAND2B, ZFAND3
Column: spectrum.00100-25-s0002.pdf-46-XRCC3

Genes (49): CYB5R1, CYB5R3, CYB5R4, CYBRD1, CYC1, CYFIP1, CYP19A1, CYP1B1, CYP20A1, CYP24A1, CYP27A1, CYP27C1, CYP2A7, CYP2C18, CYP2C9, CYP2E1, CYP2J2, CYP3A43, CYP4A11, CYP4B1, CYP4F11, CYRIB, CYTH2, CYTH4, D2HGDH, DAB2, DAB2IP, DAO, DAP, DAPK3, DARS2, DAXX, DBI, DCAF10, DCAF13, DCAF4L1, DCC, DCDC2C, DCHS1, DCK, DCLK1, DCLRE1C, DCP2, DCPS, DCST2, DCT, DCUN1D4, DCX, DDB1
Column: spectrum.00100-25-s0002.pdf-47-CYB561D2

Genes (49): LRRC45, LRRC4C, LRRC56, LRRC63, LRRC69, LRRC70, LRRC8C, LRRC8E, LRRC9, LRRD1, LRRIQ1, LRRN4, LRRTM3, LRSAM1, LSM1, LSM3, LSM5, LSMEM1, LSR, LTB4R, LTBP4, LTO1, LUC7L, LUC7L2, LUC7L3, LVRN, LY6G5B, LY86, LY96, LYG1, LYG2, LYPD1, LYPD6, LYPLA1, LYRM1, LYRM7, LYSMD3, LYVE1, M1AP, MACC1, MACO1, MACROD1, MADCAM1, MAFG, MAFK, MAGED1, MAGI2, MAGIX, MAGT1
Column: spectrum.00100-25-s0002.pdf-47-LRRC40

Genes (51): RNF138, RNF149, RNF150, RNF166, RNF168, RNF175, RNF185, RNF2, RNF207, RNF208, RNF212B, RNF215, RNF216, RNF25, RNF26, RNF7, RNFT2, RNH1, RO60, ROBO1, ROBO3, ROBO4, ROR2, RORA, RORB, RP1, RP1L1, RPA1, RPAP1, RPAP2, RPGR, RPGRIP1L, RPH3A, RPL11, RPL22L1, RPL24, RPL26L1, RPL30, RPL31, RPL32, RPL34, RPL35A, RPL39, RPL6, RPL9, RPLP2, RPN1, RPN2, RPS12, RPS13, RPS14
Column: spectrum.00100-25-s0002.pdf-47-RNF130

Genes (42): ZBTB35, ZFAND5, ZFC3H1, ZFP36L2, ZFP62, ZFR, ZFR2, ZFY, ZFYVE21, ZFYVE26, ZFYVE27, ZFYVE9, ZGPAT, ZMAT1, ZMIZ2, ZMPSTE24, ZMYM3, ZMYND11, ZMYND8, ZNF10, ZNF101, ZNF106, ZNF121, ZNF133, ZNF135, ZNF138, ZNF140, ZNF142, ZNF146, ZNF160, ZNF165, ZNF18, ZNF180, ZNF189, ZNF195, ZNF205, ZNF211, ZNF215, ZNF217, ZNF219, ZNF221, ZNF224
Column: spectrum.00100-25-s0002.pdf-47-ZFAND5

Genes (44): DDIT3, DDOST, DDX21, DDX25, DDX3Y, DDX46, DDX5, DDX51, DDX54, DEAF1, DECR2, DEGS1, DENND1A, DENND1B, DENND4A, DENND4C, DENND5A, DENND6A, DEPDC1, DEPDC5, DEXI, DFFA, DGCR6, DGCR6L, DGKA, DGKB, DGKI, DGKZ, DHH, DHRS1, DHRS12, DHRS4L2, DHRS7, DHRS7B, DHX30, DHX37, DHX38, DIABLO, DIAPH1, DIAPH3, DIPK2A, DIS3L2, DISC1, DLC1
Column: spectrum.00100-25-s0002.pdf-48-DDB2

Genes (46): MAK16, MALL, MALRD1, MALT1, MAN1A1, MAN1B1, MAN1C1, MAN2A1, MAN2A2, MAN2B1, MAN2B2, MANBAL, MAOA, MAP1A, MAP2K1, MAP2K2, MAP2K5, MAP2K7, MAP3K10, MAP3K11, MAP3K14, MAP3K19, MAP3K9, MAP6, MAP7, MAP7D1, MAPK1, MAPK15, MAPK1IP1L, MAPK3, MAPK6, MAPK8IP1, MAPK8IP2, MAPKAPK2, MAPRE3, MARCHF3, MARCHF7, MARCHF9, MARCKS, MARCO, MARK2, MARK3, MARS2, MARVELD2, MAS1, MASP1
Column: spectrum.00100-25-s0002.pdf-48-MAK

Genes (49): RPS23, RPS24, RPS26, RPS27, RPS27A, RPS27L, RPS3A, RPS4X, RPS4Y1, RPS5, RPS6KA2, RPS6KB2, RPS7, RPTOR, RPUSD1, RRAD, RRAGB, RRAS, RRM1, RRP1, RRP12, RRS1, RSBN1L, RSL24D1, RSPH1, RSPH4A, RSPO4, RSPRY1, RSRC1, RSRC2, RSU1, RTCB, RTN3, RTN4IP1, RUFY4, RUNDC3B, RUSC2, RWDD3, RXRA, RXRG, RYR2, RYR3, S100A13, S100A6, S100PBP, S1PR1, S1PR2, SAMD3, SAMD4B
Column: spectrum.00100-25-s0002.pdf-48-RPS23

Genes (48): ZNF23, ZNF239, ZNF251, ZNF254, ZNF26, ZNF263, ZNF266, ZNF268, ZNF281, ZNF284, ZNF287, ZNF300, ZNF302, ZNF311, ZNF316, ZNF337, ZNF37A, ZNF385B, ZNF385D, ZNF394, ZNF398, ZNF404, ZNF407, ZNF414, ZNF419, ZNF432, ZNF433, ZNF439, ZNF44, ZNF440, ZNF444, ZNF445, ZNF45, ZNF454, ZNF460, ZNF462, ZNF467, ZNF480, ZNF487, ZNF490, ZNF500, ZNF511, ZNF514, ZNF517, ZNF518A, ZNF524, ZNF534, ZNF536
Column: spectrum.00100-25-s0002.pdf-48-ZNF226

Genes (45): DLEC1, DLG3, DLG5, DLGAP1, DLGAP2, DLK1, DMBT1, DMC1, DMKN, DMTF1, DMXL2, DNAAF1, DNAH1, DNAH10, DNAH12, DNAH17, DNAH2, DNAH3, DNAH7, DNAH8, DNAH9, DNAI7, DNAJA4, DNAJB11, DNAJB13, DNAJB14, DNAJB2, DNAJB9, DNAJC10, DNAJC11, DNAJC12, DNAJC13, DNAJC14, DNAJC15, DNAJC19, DNAJC22, DNAJC30, DNAJC5, DNAJC6, DNAL1, DNASE1, DNASE1L3, DNASE2, DND1, DNHD1
Column: spectrum.00100-25-s0002.pdf-49-DLD

Genes (44): MAT2B, MAU2, MBD3, MBL2, MBNL1, MBTPS2, MC1R, MCF2, MCF2L2, MCHR1, MCM3AP, MCMDC2, MCOLN1, MCOLN2, MCOLN3, MCRIP1, MCRIP2, MDFIC, MDGA2, MDH1, MDH1B, MDH2, MDM4, ME2, ME3, MED1, MED12, MED12L, MED15, MED16, MED21, MED22, MED24, MED25, MED26, MED4, MED9, MEF2C, MEFV, MEGF11, MEGF6, MEGF8, MEGF9, MEI1
Column: spectrum.00100-25-s0002.pdf-49-MAST2

Genes (45): SAMD8, SAMD9L, SAMM50, SAP18, SAP30BP, SARS1, SART1, SAT1, SATB1, SATB2, SAXO1, SBNO1, SCAF1, SCAMP1, SCAND1, SCAP, SCARB1, SCART1, SCIMP, SCIN, SCMH1, SCML1, SCN1A, SCN3A, SCN3B, SCN5A, SCO2, SCOC, SCRG1, SCRIB, SCUBE1, SCUBE3, SCX, SCYL1, SDC1, SDC2, SDC3, SDCBP, SDCCAG8, SDF4, SDHA, SDHAF1, SDHAF3, SDHC, SDK1
Column: spectrum.00100-25-s0002.pdf-49-SAMD4B

Genes (43): ZNF540, ZNF543, ZNF546, ZNF548, ZNF558, ZNF559, ZNF574, ZNF577, ZNF580, ZNF587, ZNF587B, ZNF593, ZNF595, ZNF596, ZNF598, ZNF605, ZNF622, ZNF623, ZNF624, ZNF628, ZNF638, ZNF639, ZNF654, ZNF662, ZNF664, ZNF668, ZNF676, ZNF677, ZNF687, ZNF69, ZNF691, ZNF692, ZNF7, ZNF700, ZNF707, ZNF710, ZNF711, ZNF721, ZNF723, ZNF730, ZNF75A, ZNF76, ZNF768
Column: spectrum.00100-25-s0002.pdf-49-ZNF540

Genes (34): DNM2, DNM3, DOC2A, DOCK10, DOCK2, DOCK3, DOK7, DOLK, DOT1L, DPEP2, DPH7, DPM2, DPM3, DPP6, DPP7, DPP9, DPY19L1, DPY19L4, DPY30, DPYSL4, DRAM2, DRC7, DRG2, DROSHA, DSC2, DSG4, DSN1, DSP, DTNB, DTX3, DTX3L, DUOX1, DUS1L, DUS3L
Column: spectrum.00100-25-s0002.pdf-50-DNLZ

Genes (34): MEIS1, MEIS2, MEIS3, METRN, METTL16, METTL25B, METTL27, METTL3, MEX3C, MEX3D, MFAP1, MFAP3, MFAP3L, MGAM2, MGAT3, MGAT4B, MGAT4C, MGAT5, MGAT5B, MGLL, MGP, MGRN1, MGST3, MIB1, MICA, MICAL1, MICAL3, MICOS10, MICU3, MIER1, MIER2, MIER3, SLC33A2, SLC68A1
Column: spectrum.00100-25-s0002.pdf-50-MEI1

Genes (33): SEC11A, SEC14L1, SEC14L2, SEC14L4, SEC14L6, SEC22A, SEC23B, SEC24D, SEC61A1, SEC61B, SECISBP2L, SEL1L, SEL1L3, SELENOF, SELENOO, SELENOP, SELENOS, SELENOW, SELPLG, SEM1, SEMA3A, SEMA3B, SEMA3C, SEMA3E, SEMA4D, SEMA4F, SEMA6A, SEMA6C, SENP3, SEPTIN1, SEPTIN10, SEPTIN7, SEPTIN9
Column: spectrum.00100-25-s0002.pdf-50-SEC11A

Genes (34): ZNF783, ZNF789, ZNF79, ZNF791, ZNF793, ZNF813, ZNF814, ZNF827, ZNF83, ZNF836, ZNF837, ZNF839, ZNF84, ZNF843, ZNF846, ZNF85, ZNF860, ZNF862, ZNF865, ZNF875, ZNF90, ZNF91, ZNF99, ZNFX1, ZNRF2, ZPBP, ZPLD1, ZPR1, ZRSR2, ZSCAN30, ZSWIM9, ZW10, ZXDA, ZZEF1
Column: spectrum.00100-25-s0002.pdf-50-ZNF77

Paper: PMC12211054 (part 3 of 5)
